Source: Rummagene, which extracts columns of genes from supplementary tables. Genes are given as human symbols even where the study used another organism, and not in the table's order.

Genes (6): MUSK, NAA60, PLRG1, IRF2, LRRTM4, ZGLP1
Column: ACEL-22-e13828-s001.docx-3-Nearest_Gene
Caption: The sample characteristics are presented in Tables 1 and **S1**  Data S1: Supporting Information  Click here for additional data file

Genes (11): GRIK2, NR3C1, ADRA1A, NOP53, PRKDC, IRX1, OR4D1, FAR2, NPM1, TNKS, CCNG2
Column: ACEL-22-e13828-s001.docx-4-Nearest_Gene
Caption: The sample characteristics are presented in Tables 1 and **S1**  Data S1: Supporting Information  Click here for additional data file

Paper: PMC10265180
